Paper: PMC5986643
Source: Rummagene, which extracts columns of genes from supplementary tables. Genes are given as human symbols even where the study used another organism, and not in the table's order.

Column: oncotarget-09-25557.nxml--Gene
Caption: and Supplementary Figure 2 presenting additional genes of significance for Cancer/control pair. And, Table **6**  Significant Genes based on 10% differences of methylation level between Cancer and Control (hypo-methylated genes)StartSLC2A3MLH3SLC2A1FCN1SEPT9PEMTALDH1L1
Genes (7): ALDH1L1, FCN1, MLH3, PEMT, SEPTIN9, SLC2A1, SLC2A3

Column: oncotarget-09-25557-s002.docx-0-Gene
Caption: are hyper-methylated at the promoter region in CRC including APC, MGMT and hMLH1 (see **Supplementary Table 1**)
Genes (52): ALDH1L1, APC, ARHGAP45, ARID5B, BLCAP, CAMK1, CLDN23, CPOX, CTDSPL2, CYB5R2, DNMT3A, DTX1, EGFLAM, FANCG, FCN1, GCNT1, GNAS, HIGD1A, HK3, HOXA4, HOXB6, INPP5F, LDHA, LHX6, LMO2, LRRC27, MATR3, METTL16, MLH1, MLH3, MSH2, MSH6, NLGN2, NNAT, NOS3, PARVG, PCNX3, PEMT, PGPEP1L, PRKAR1B, RASSF1, RFPL2, RGPD5, RGPD8, RPSA, SEPTIN9, SLC23A1, SPACA1, SYNE1, TONSL, TPRX1, TUBB8
